Paper: PMC5895657
Gene lists read by software from the paper's tables and supplementary files (Rummagene). Names were converted to human gene symbols, whatever the organism studied; row order is not kept.

Column: fchem-06-00099.nxml--Type
Caption: The existence of several AQPs has been identified in the pancreas (Table **1**)  Tissue distribution and biological function of pancreatic aquaporinsAQP0AQP1AQP2AQP3AQP4AQP5AQP6AQP7AQP8AQP9AQP10AQP11AQP12
Genes (13): AQP8, MIP, AQP11, AQP9, AQP4, AQP6, AQP7, AQP2, AQP12A, AQP5, AQP1, AQP10, AQP3
